Paper: PMC5689001 (part 1 of 2)
Gene lists read by software from the paper's tables and supplementary files (Rummagene). Names were converted to human gene symbols, whatever the organism studied; row order is not kept.

Column: supp_061432.117_Supplemental_Table_1.xlsx-A_Seq_KD_cassette_exons-Unnamed_1
Caption: Supplemental Material
Genes (701): AAAS, ABCB8, ABCD4, ABI1, ABI2, ACAA1, ACAT1, ACIN1, ACLY, ACTR6, ADD1, ADD3, ADORA2A, AFDN, AGAP3, AGPAT2, AGPAT4, AHI1, AKAP17A, AKAP8L, AKIP1, AKR1A1, AKR7A2, AKT2, ALKBH2, AMFR, AMY2B, AMZ2, ANAPC11, ANGEL2, ANKHD1, ANKRD17, ANLN, AP5M1, APP, ARFIP1, ARHGAP17, ARID4B, ARMC10, ARNT, ASCC2, ATF2, ATG12, ATG4A, ATG5, ATP6V0B, ATP6V1H, ATXN2, ATXN2L, AURKB, AZIN1, B4GALT4, BAK1, BAZ1A, BCKDK, BCL2L12, BCL2L13, BCLAF1, BCOR, BCS1L, BEX4, BKGD, BLZF1, BPTF, BRD2, BRD8, BTBD10, C1orf52, CABIN1, CAD, CALCOCO1, CALD1, CAMTA1, CASP2, CAT, CBY1, CCAR1, CCDC25, CCDC50, CCNB1, CCNH, CD164, CD46, CD47, CDADC1, CDC25A, CDC25C, CDC42, CDK10, CENPE, CENPN, CENPO, CEP164, CEP43, CEP57, CEP63, CEP78, CERT1, CGGBP1, CHEK2, CHTOP, CHURC1, CIAO3, CIAPIN1, CIRBP, CIZ1, CKLF, CLK1, CLK2, CLK4, CLN3, CLPB, CLSTN1, CMAS, CMPK1, CMTM7, CNOT10, CNOT4, CNOT9, CNPY3, COA1, COA8, COPS7A, COQ6, CORO1B, COX16, CPNE1, CRBN, CRLS1, CRTC2, CRYZ, CSDE1, CSNK1D, CSNK1G3, CSPP1, DAP3, DAXX, DCAF10, DCTN2, DCTN3, DDB2, DDX11, DDX46, DDX50, DENND4A, DEPDC1, DEPDC1B, DGCR6L, DHDDS, DHPS, DHX33, DHX36, DHX9, DIS3, DMAC2, DNAJC5, DOLPP1, DONSON, DPH2, DPH5, DPH7, DRC4, DST, DTL, DUS4L, DUSP16, E2F6, ECHDC1, ECT2, EDRF1, EEF1D, EHBP1, EIF3L, EIF4A2, EIF4E2, EIF4G1, EIF4G2, EIF4H, ELK1, ELOC, ELOVL1, ELP2, ELP5, EMC1, EMC4, EPB41, EPHB4, ERBIN, ERCC1, ERI3, ERLEC1, ERP29, EWSR1, EXO1, EXOC7, EXOSC1, EYA3, EZH2, FAIM, FAM13B, FAM156B, FAM204A, FANCG, FERMT2, FGFR1OP2, FGFR3, FHL1, FIP1L1, FLAD1, FLNB, FMR1, FNBP4, FOXM1, FOXRED1, FXR1, FZD6, GALK2, GANAB, GAPVD1, GATD3, GBA1, GDI2, GFM2, GGA3, GGCT, GLMN, GLMP, GNPDA1, GOLGA4, GPATCH4, GPBP1, GPBP1L1, GSE1, GSK3B, GSTK1, GTF2H2, GTF2H2C, GTF2I, GTF3A, GTPBP8, GUSB, GYG1, HACL1, HAUS2, HAUS4, HAUS7, HCFC2, HDAC8, HDDC2, HEATR1, HEMK2, HIRIP3, HLA-F, HMCES, HMGA1, HMGCR, HMMR, HNRNPD, HNRNPDL, HNRNPH1, HNRNPR, HPS1, HPS4, HROB, HSD17B10, HSF2, HTRA2, IAH1, IFT20, IFT22, IFT52, IKBKG, ILRUN, IMPA1, ING4, INIP, INO80E, INSIG1, INSIG2, INTS13, INTS8, IQCB1, ITGB3BP, ITPRID2, IVNS1ABP, JPT2, KANSL2, KANSL3, KAT7, KATNA1, KDM5C, KDM6A, KIAA1191, KIF23, KIF2C, KLC1, KLHDC3, KLHL12, KLHL8, KMT5B, KNSTRN, KTN1, LAMTOR2, LARP1B, LENG8, LETMD1, LGMN, LIN9, LMAN2L, LONP2, LRIF1, LRR1, LTA4H, LTAP1, LYPLAL1, MACROH2A1, MAD2L1, MADD, MAGOH, MANEAL, MAP3K7, MAP4, MAP4K4, MAPK3, MARCHF7, MARK1, MARK2, MARK3, MAX, MBD1, MCAT, MCCC2, MCM3, MCRS1, MDH1, MED31, MELK, METTL15, METTL22, MFF, MFN1, MGME1, MIF4GD, MIS12, MITD1, MKI67, MKKS, MKNK1, MORF4L2, MOSPD1, MPI, MRPL33, MRPL48, MRPL49, MRPS18A, MRRF, MSTO1, MTA1, MTERF4, MTFP1, MTMR14, MTNAP1, MTO1, MTRR, MTX1, MTX3, MVK, MYG1, NAA25, NADK, NAP1L1, NASP, NCAPG2, NDRG3, NEMF, NETO2, NF2, NFE2L1, NGLY1, NIPA2, NIPSNAP2, NKIRAS2, NPM1, NPTN, NQO2, NR1D2, NRDC, NRDE2, NSL1, NSUN2, NT5C2, NT5DC2, NTPCR, NUBP2, NUDT2, NUMB, NUP54, NUP85, OAT, ODF2, ODR4, OFD1, OGT, ORMDL1, OS9, OSBP, OXNAD1, PABIR2, PABPC4, PACRGL, PACSIN2, PAQR3, PARL, PATL1, PCBP2, PCGF3, PCK2, PCM1, PCSK7, PDXDC1, PEF1, PEX11A, PEX19, PGS1, PHF3, PHF8, PHTF2, PI4KB, PICALM, PIGF, PIGT, PIP5K1A, PITPNB, PLEKHA1, PLEKHB2, PLEKHM2, PMPCA, PNISR, POGZ, POLDIP3, POLR1B, POLR1C, POP5, PPHLN1, PPIA, PPP1R12A, PPP2R3C, PPP2R5D, PPP2R5E, PPP4C, PPP4R1, PPP4R2, PPP4R3A, PPP6C, PPP6R3, PPWD1, PQBP1, PRDM2, PREB, PRELID3B, PRKAR1A, PROSER1, PRPF39, PRPSAP2, PRR3, PRR5, PRRC2B, PRUNE1, PSAT1, PSMA5, PSMD9, PSMG1, PTBP1, PTBP2, PTGR2, PTP4A2, PTPMT1, PTPRF, PUF60, PYCR1, PYCR2, R3HDM1, R3HDM4, RAB29, RAB9A, RABGEF1, RAD1, RAD23A, RAD51, RALY, RANGRF, RBM10, RBM15, RBM23, RBM27, RBM34, RBM39, RBM5, RBPJ, RCHY1, REPIN1, REPS1, REV3L, RFXANK, RHBDD2, RHOC, RHOT1, RIF1, RIPK2, RIT1, RITA1, RLIG1, RNF10, RNF14, RNF146, RNF41, RNH1, RO60, RPE, RPL10, RPLP1, RPP14, RPP30, RPP40, RPS24, RSRC2, RTF2, RWDD1, SAP30BP, SAT1, SCAF11, SCFD1, SCMH1, SCOC, SCP2, SDHC, SEC11A, SENP1, SENP6, SETD5, SETDB1, SF1, SGO1, SHARPIN, SHMT1, SHMT2, SIN3B, SKA3, SLC25A25, SLC30A5, SLC35B2, SLC35B3, SLC7A6, SLMAP, SMAD2, SMARCAL1, SMN1, SMN2, SMPD4, SNAPIN, SNX14, SPRTN, SRCAP, SREK1, SRP19, SRP68, SRPRA, SRRM1, SRSF10, SRSF7, SS18, STAG1, STARD3NL, STAU1, STK16, STRBP, STYXL1, SUCLA2, SUMF2, SUPT20H, SUV39H2, SYNGR2, TAF11, TAF1A, TAF1B, TAMM41, TARBP2, TAX1BP3, TBC1D23, TBC1D31, TBC1D7, TBCE, TBX3, TCEAL8, TCF12, TCOF1, TDP1, TFCP2, TFDP1, THAP1, THAP9, THOC5, THUMPD2, THYN1, TIMM23, TIMM8B, TIMM9, TMEM126A, TMEM126B, TMEM147, TMEM214, TMEM50A, TNRC6A, TOR2A, TP53BP1, TPD52L2, TPRA1, TRAPPC1, TRAPPC3, TREX1, TRIM33, TRIP10, TRIP12, TRIT1, TRMT1, TRMU, TRNAU1AP, TRO, TSFM, TSG101, TTC8, TTC9C, TTI2, TUBE1, TUBGCP4, TXNRD1, U2AF1, UBA3, UBE2K, UBP1, UBQLN1, UBR3, UBTF, UBXN8, UCHL5, UCK1, UIMC1, USF2, USP10, USP15, USP19, USP4, USP54, VAMP7, VAPB, VARS2, VPS26C, VPS37A, VTI1B, WAC, WARS1, WASF1, WASF2, WASHC2C, WBP2, WDCP, WDHD1, WDR35, WDR36, WDR74, WHR1, WNK1, XPA, XPC, XPNPEP3, XPOT, XRN2, YAP1, YLPM1, YTHDF1, ZC3H14, ZC3H18, ZCCHC10, ZDHHC16, ZDHHC17, ZFAND1, ZFAND5, ZFAND6, ZFYVE9, ZNF195, ZNF197, ZNF207, ZNF317, ZNF384, ZNF410, ZNF512, ZNF550, ZNG1A, ZNG1B, ZNHIT3, ZYX

Column: supp_061432.117_Supplemental_Table_1.xlsx-A_Seq_KD_cassette_exons-Unnamed_2
Caption: Supplemental Material
Genes (705): AAAS, ABCB8, ABCD4, ABI1, ABI2, ACAA1, ACAT1, ACIN1, ACLY, ACTR6, ADD1, ADD3, ADORA2A, AFDN, AGAP3, AGPAT2, AGPAT4, AHI1, AKAP17A, AKAP8L, AKIP1, AKR1A1, AKR7A2, AKT2, ALKBH2, AMFR, AMZ2, ANAPC11, ANGEL2, ANKHD1, ANKRD17, ANLN, AP5M1, APP, ARFIP1, ARHGAP17, ARID4B, ARMC10, ARNT, ASCC2, ATF2, ATG12, ATG4A, ATG5, ATP6V0B, ATP6V1H, ATXN2, ATXN2L, AURKB, AZIN1, B4GALT4, BAK1, BAZ1A, BCKDK, BCL2L12, BCL2L13, BCLAF1, BCOR, BCS1L, BEX4, BKGD, BLZF1, BPTF, BRD2, BRD8, BTBD10, C1orf52, CABIN1, CAD, CALCOCO1, CALD1, CAMTA1, CASP2, CAT, CBY1, CCAR1, CCDC25, CCDC50, CCNB1, CCNH, CCP110, CD164, CD46, CD47, CDADC1, CDC25A, CDC25C, CDC42, CDK10, CENPE, CENPN, CENPO, CEP164, CEP43, CEP57, CEP63, CEP78, CERT1, CGGBP1, CHEK2, CHTOP, CIAO3, CIAPIN1, CIRBP, CIZ1, CKLF, CLK1, CLK2, CLK4, CLN3, CLPB, CLSTN1, CMAS, CMPK1, CMTM7, CNOT10, CNOT4, CNOT9, CNPY3, COA1, COPS7A, COQ6, CORO1B, COX16, CPNE1, CRBN, CRLS1, CRTC2, CRYZ, CSDE1, CSNK1D, CSNK1G3, CSPP1, DAP3, DAXX, DCAF10, DCTN2, DCTN3, DDB2, DDX11, DDX46, DDX50, DENND4A, DEPDC1, DEPDC1B, DGCR6L, DHDDS, DHPS, DHX33, DHX36, DHX9, DIS3, DMAC2, DNAJC5, DOLPP1, DONSON, DPH2, DPH5, DPH7, DRC4, DST, DTL, DUS4L, DUSP16, E2F6, ECHDC1, ECT2, EDRF1, EEF1D, EHBP1, EIF3L, EIF4A2, EIF4E2, EIF4G1, EIF4G2, EIF4H, ELK1, ELOC, ELOVL1, ELP2, ELP5, EMC1, EMC4, EPB41, EPHB4, ERBIN, ERCC1, ERI3, ERLEC1, ERP29, EWSR1, EXO1, EXOC7, EXOSC1, EYA3, EZH2, FAIM, FAM13B, FAM156B, FAM204A, FANCG, FERMT2, FGFR1OP2, FGFR3, FHL1, FIP1L1, FLAD1, FLNB, FMR1, FNBP4, FOXM1, FOXRED1, FXR1, FZD6, GALK2, GANAB, GAPVD1, GATD3, GBA1, GDI2, GEMIN2, GFM2, GGA3, GGCT, GLMN, GLMP, GNPDA1, GOLGA4, GPATCH4, GPBP1, GPBP1L1, GPN1, GSE1, GSK3B, GSTK1, GTF2H2, GTF2H2C, GTF3A, GTPBP8, GUSB, GYG1, HACL1, HAUS2, HAUS4, HAUS7, HCFC2, HDAC8, HDDC2, HEATR1, HEMK2, HIRIP3, HLA-F, HMCES, HMGA1, HMGCR, HMMR, HNRNPD, HNRNPDL, HNRNPH1, HNRNPR, HPS1, HPS4, HROB, HSD17B10, HSF2, HTRA2, IAH1, IFT20, IFT22, IFT52, ILRUN, IMPA1, ING4, INIP, INO80E, INSIG1, INSIG2, INTS13, INTS8, IQCB1, ITGB3BP, ITPRID2, IVNS1ABP, JPT2, KANSL2, KANSL3, KAT7, KATNA1, KDM5A, KDM5C, KDM6A, KIAA1191, KIF23, KIF2C, KLC1, KLHDC3, KLHL12, KLHL8, KMT5B, KNSTRN, KTN1, LAMTOR2, LARP1B, LENG8, LETMD1, LGMN, LIN9, LMAN2L, LONP2, LRIF1, LRR1, LTA4H, LTAP1, LYPLAL1, MACROH2A1, MAD2L1, MADD, MAGOH, MANEAL, MAP3K7, MAP4, MAP4K4, MAPK3, MARCHF7, MARK1, MARK2, MARK3, MAX, MBD1, MCAT, MCCC2, MCM3, MCRS1, MDH1, MED20, MED31, MELK, METTL15, METTL22, MFF, MFN1, MGME1, MIF4GD, MIS12, MITD1, MKI67, MKKS, MKNK1, MOK, MORF4L2, MOSPD1, MPI, MRPL48, MRPL49, MRPS18A, MRRF, MSTO1, MTA1, MTERF4, MTMR14, MTNAP1, MTO1, MTRR, MTX1, MTX3, MVK, MYG1, NAA25, NADK, NAP1L1, NASP, NCAPG, NCAPG2, NDRG3, NEMF, NETO2, NF2, NFE2L1, NGLY1, NIPA2, NIPSNAP2, NKIRAS2, NPM1, NPTN, NQO2, NR1D2, NRDC, NRDE2, NSL1, NSUN2, NT5C2, NT5DC2, NTPCR, NUBP2, NUDT2, NUMB, NUP54, NUP85, OAT, ODF2, ODR4, OFD1, OGT, ORMDL1, OS9, OSBP, OXNAD1, PABIR2, PABPC4, PACRGL, PACSIN2, PAQR3, PARL, PATL1, PCBP2, PCGF3, PCK2, PCM1, PCSK7, PDXDC1, PEF1, PEX11A, PEX19, PGS1, PHF3, PHF8, PHTF2, PI4KB, PICALM, PIGF, PIGT, PIP5K1A, PITPNB, PLEKHA1, PLEKHB2, PLEKHM2, PMPCA, PNISR, POGZ, POLDIP3, POLR1B, POLR1C, POP5, PPHLN1, PPIA, PPP1R12A, PPP2R3C, PPP2R5D, PPP2R5E, PPP4C, PPP4R1, PPP4R2, PPP4R3A, PPP6C, PPP6R3, PPWD1, PQBP1, PRDM2, PREB, PRELID3B, PRKAR1A, PROSER1, PRPF39, PRPSAP2, PRR3, PRR5, PRUNE1, PSAT1, PSMA5, PSMD9, PSMG1, PTBP1, PTBP2, PTGR2, PTP4A2, PTPMT1, PTPRF, PUF60, PYCR1, PYCR2, R3HDM1, R3HDM4, RAB29, RAB9A, RABGEF1, RAD1, RAD23A, RAD51, RALY, RANGRF, RBIS, RBM10, RBM15, RBM23, RBM27, RBM34, RBM39, RBM5, RBPJ, RCHY1, REPIN1, REPS1, REV3L, RFXANK, RHBDD2, RHOC, RHOT1, RIF1, RIPK2, RIT1, RITA1, RLIG1, RNF10, RNF14, RNF146, RNF41, RNH1, RO60, RPE, RPL10, RPLP1, RPP14, RPP30, RPP40, RPS24, RSRC2, RTF2, RWDD1, SAP30BP, SARNP, SAT1, SCAF11, SCFD1, SCMH1, SCOC, SCP2, SDHC, SEC11A, SELENOF, SENP1, SENP6, SETD5, SETDB1, SF1, SF3B6, SGO1, SHARPIN, SHMT1, SHMT2, SIN3B, SKA3, SLC25A25, SLC30A5, SLC35B2, SLC35B3, SLC7A6, SLMAP, SMAD2, SMARCAL1, SMN1, SMN2, SMPD4, SNAPIN, SNX14, SPATS2L, SPRTN, SRCAP, SREK1, SRP19, SRP68, SRPRA, SRRM1, SRSF10, SRSF7, SS18, STAG1, STARD3NL, STAU1, STK16, STK26, STRBP, STYXL1, SUCLA2, SUMF2, SUPT20H, SUV39H2, SYNGR2, TAF11, TAF1A, TAF1B, TAFAZZIN, TAMM41, TARBP2, TAX1BP3, TBC1D23, TBC1D31, TBX3, TCEA1, TCEAL8, TCF12, TCOF1, TDP1, TFCP2, TFDP1, THAP1, THAP9, THOC5, THUMPD2, THYN1, TIMM8B, TIMM9, TJAP1, TMEM126A, TMEM126B, TMEM147, TMEM214, TMEM50A, TNRC6A, TOR2A, TP53BP1, TPD52L2, TPRA1, TRAPPC1, TRAPPC3, TREX1, TRIM33, TRIP10, TRIP12, TRIT1, TRMT1, TRMU, TRNAU1AP, TRO, TSFM, TSG101, TTC8, TTC9C, TTI2, TUBE1, TUBGCP4, TXNRD1, U2AF1, UBA3, UBE2K, UBP1, UBQLN1, UBR3, UBTF, UBXN8, UCHL5, UCK1, UIMC1, USF2, USP10, USP15, USP19, USP4, USP54, VAMP7, VAPB, VARS2, VPS26C, VPS37A, VTI1B, WAC, WARS1, WASF1, WASF2, WASHC2A, WASHC2C, WBP2, WDCP, WDHD1, WDR35, WDR36, WDR74, WHR1, WNK1, XPA, XPC, XPNPEP3, XPOT, XRN2, YAP1, YLPM1, YTHDF1, ZC3H14, ZC3H18, ZCCHC10, ZDHHC16, ZDHHC17, ZFAND1, ZFAND5, ZFAND6, ZFTA, ZFYVE9, ZNF195, ZNF197, ZNF207, ZNF317, ZNF384, ZNF410, ZNG1B, ZNG1E, ZYX

Column: supp_061432.117_Supplemental_Table_1.xlsx-C_Q157PvsWT-Unnamed_9
Caption: Supplemental Material
Genes (1199): ABCA2, ABHD14B, ABHD18, ABI2, ACAD11, ACAD8, ACBD5, ACHE, ACIN1, ACOT11, ACSF3, ACSL1, ACTMAP, ACYP1, ADAM15, ADARB1, ADGRE1, ADGRE2, ADGRG1, ADGRG3, ADHFE1, ADM, ADSS2, AGPAT4, AGTPBP1, AHCTF1, AHDC1, AKIP1, AKR1A1, AKT1S1, ALAS1, ALAS2, ALDOC, ALKBH2, ALMS1, ALPK1, AMACR, AMPD2, ANAPC11, ANAPC5, ANK1, ANKHD1, ANKMY1, ANKRD11, ANKRD12, ANKRD23, ANKRD36B, ANKRD42, ANKS6, ANKZF1, ANLN, ANO8, ANTKMT, AP1G2, AP5S1, AP5Z1, APAF1, APH1B, APIP, APLP2, APOBEC3B, APOL3, APP, ARAP1, ARFGEF1, ARFIP2, ARFRP1, ARHGEF3, ARID2, ARL5A, ARL6IP4, ARMC6, ARMC8, ARMCX4, ARVCF, ASL, ASNS, ASXL1, ATAD1, ATAT1, ATF2, ATF3, ATG16L1, ATG16L2, ATG5, ATP11C, ATP2A3, ATP2C1, ATP5F1D, ATP6V0A1, ATP6V0E2, ATP8A1, ATP8B3, ATRN, ATXN2, ATXN2L, AURKB, AZIN1, AZU1, B4GALT4, BAALC, BACE2, BAG6, BAZ1A, BAZ2B, BCKDK, BCL2L11, BCL2L12, BCL2L15, BCL7A, BCS1L, BID, BIN2, BLNK, BMF, BMP1, BOLA3, BRD1, BRD10, BRD3, BRD9, BRWD3, BTBD10, BTBD3, BTN2A1, BTN3A1, BTN3A3, BUB3, C1D, C1orf54, C21orf58, C6orf136, C6orf89, C8orf58, CACNA2D4, CACYBP, CALCOCO1, CALHM2, CALHM6, CALML4, CALU, CAMK2G, CAMKK2, CAMTA1, CAPN10, CAPRIN2, CARD16, CARD8, CARMIL2, CASP1, CASP10, CASP3, CASP8, CAST, CBX3, CCDC107, CCDC125, CCDC144A, CCDC17, CCDC186, CCDC57, CCDC66, CCDC88A, CCDC88B, CCL4, CCL4L2, CCM2, CCNL2, CCS, CD164, CD1C, CD200, CD300LF, CD320, CD33, CD4, CD44, CD46, CD47, CD55, CD86, CD8A, CDADC1, CDC16, CDC7, CDCA8, CDK10, CDK13, CDK18, CDK5RAP3, CDKAL1, CEACAM1, CEACAM21, CELF2, CENPT, CEP128, CEP164, CEP170, CEP192, CEP350, CEP43, CEP57, CFAP298, CFAP410, CFAP44, CHCHD3, CHCHD4, CHD3, CHFR, CHI3L1, CHIT1, CHKB, CHN2, CHRFAM7A, CHST12, CIITA, CIZ1, CLCN6, CLEC10A, CLEC5A, CLIP1, CLK1, CLK3, CLYBL, CNNM2, CNOT4, CNOT9, CNST, COA1, COASY, COPS7A, COQ5, CPEB2, CRACR2B, CRBN, CREB1, CREBZF, CREM, CRYZ, CRYZL1, CSAD, CSPP1, CTDP1, CTNNB1, CTSB, CTSL, CTU2, CUTA, CWF19L1, CXCR3, CYB561D2, CYBC1, CYLD, CYRIB, D2HGDH, DAXX, DCAF10, DCLRE1C, DDIT3, DDT, DDX11, DDX31, DDX3X, DDX60L, DENND4C, DEPDC1, DEPDC5, DERL3, DFFA, DGKG, DGKZ, DHRS9, DHX16, DICER1, DIDO1, DLG1, DMAC2, DMAP1, DMD, DMTF1, DMXL1, DMXL2, DNAAF9, DNAH1, DNAJC19, DNAJC5, DNHD1, DNM1L, DNM2, DNMT3B, DOCK5, DONSON, DPEP2, DPH7, DSTYK, DTNBP1, DTX2, DUS4L, DUT, DXO, DYRK1A, DYRK2, DYRK4, DYSF, ECHDC2, EFCAB13, EFHC1, EGFL7, EHBP1, EIF1AD, EIF2AK2, EIF4A2, EIF4B, EIF5, ELF2, ELMO2, ELMOD3, ELOB, ELOC, ELP2, ELP5, ENOX2, ENTPD6, EOGT, EP400, EPHB6, EPM2A, ERBIN, ERG, ERMAP, ERP29, ESPL1, ESYT1, EXO1, EXOC3L1, EXOC7, EXTL2, EYA3, EZH2, F3, FAM107B, FAM110A, FAM111A, FAM114A2, FAM120B, FAM13B, FAM185A, FAM193A, FAM228A, FAM76B, FANCI, FANCL, FASTK, FBH1, FBXL19, FBXL5, FBXO38, FBXO44, FBXW5, FBXW7, FCAR, FCGR3A, FES, FIRRM, FKRP, FLNA, FNBP1, FOXN3, FOXP4, FPR2, FRY, FXR1, FYN, FYRD1, FZD6, GADD45A, GADD45B, GAK, GALNS, GALT, GAPVD1, GAS6, GBGT1, GCAT, GCNT1, GGCT, GGCX, GGT5, GIGYF2, GIT2, GLMN, GLMP, GMPPA, GNAS, GOLM2, GOLT1B, GPBP1, GPS1, GRAMD1A, GRK3, GSDMB, GSE1, GTF3C1, GTPBP10, GTPBP3, GUCY1A1, HAUS2, HAUS4, HCFC1R1, HDAC10, HDAC4, HDAC7, HDHD3, HECTD4, HELB, HEMK2, HERC6, HERPUD1, HIBCH, HIPK2, HIPK3, HLA-C, HLA-DQB1, HMBS, HMGN1, HNRNPC, HNRNPD, HNRNPLL, HPGD, HPS1, HPS5, HROB, HUWE1, HYI, ICAM4, IDS, IFI27, IFT81, IFT88, IGF1R, IGF2BP2, IKBKE, IKZF3, IL18BP, IL18RAP, ILK, ILKAP, IMMT, IMPA1, IMPDH1, INCENP, INF2, INO80E, INPP5B, INSIG1, INTS11, INTS14, INTS6L, INVS, IPO8, IRAK4, IRF5, IRF7, ITGA2B, ITGA6, ITGAE, ITGB1BP1, ITIH4, ITM2C, ITPA, IVNS1ABP, JADE2, JAML, JMJD1C, JMJD7-PLA2G4B, KANSL3, KARS1, KAT5, KAT6B, KBTBD3, KCNK7, KDM6A, KHDC4, KIAA1191, KIF18B, KIF21B, KIF23, KLC1, KLC2, KLF4, KLF6, KLHL12, KLHL6, KMT2A, KMT5C, KRCC1, KRIT1, KYNU, LAIR1, LARP4, LAT2, LCN10, LCOR, LDAF1, LETM2, LETMD1, LGALS12, LGALS9, LIAS, LIF, LILRA2, LILRB3, LIN54, LMNA, LONRF1, LONRF3, LPIN1, LRP8, LRR1, LRRC27, LRRC42, LRRC8A, LRRCC1, LSR, LST1, LUZP1, LY6G5C, LY9, LYN, LYPLAL1, LYRM1, MACF1, MACROH2A1, MAD1L1, MADD, MAP1LC3A, MAP2K7, MAP4, MAP4K3, MAP4K4, MAPK8IP3, MARCHF8, MARCKSL1, MARF1, MARK3, MAX, MBD1, MBNL2, MBNL3, MCAT, MCCC2, MCRS1, MCTP2, MDM4, MECR, MED12L, MED22, MEF2C, MEGF6, MEI1, MELK, MEMO1, METTL15, METTL17, METTL22, METTL23, METTL26, MFAP4, MFF, MGA, MGAT1, MGLL, MIA2, MIB2, MIER3, MIF4GD, MIMS1, MINDY3, MINK1, MIS12, MITD1, MKI67, MKNK1, MKNK2, MLH1, MLLT10, MMAA, MMAB, MON1A, MON2, MORF4L2, MOSPD1, MOV10, MPI, MPP1, MPPE1, MPV17, MPZL1, MR1, MRNIP, MROH1, MRPL11, MRPL30, MRPL33, MRPL43, MRPL55, MRPS28, MRRF, MSRB3, MSTO1, MTA1, MTF2, MTMR2, MTMR3, MTRR, MTX1, MUC1, MUTYH, MVK, MXRA7, MYB, MYCBP2, MYEF2, MYL9, MYLIP, MYO7A, MYO9A, MYO9B, MYSM1, N4BP2, NAALADL1, NABP1, NADK, NADSYN1, NAE1, NBPF1, NBPF10, NBPF8, NCAPG2, NCF1, NCKAP5L, NCOA6, NCOR1, NCOR2, NCSTN, NDRG2, NDUFAF3, NDUFAF6, NEK1, NEK3, NEK6, NFATC1, NFE2, NFIC, NFKBIB, NFKBIZ, NFYC, NHLRC3, NIBAN3, NIN, NIPSNAP3B, NKTR, NLRC4, NLRP12, NLRP2, NLRX1, NME4, NMRK1, NNAT, NPRL3, NQO2, NR1H3, NR4A2, NR4A3, NRDE2, NSD2, NSDHL, NT5C2, NUDT2, NUDT7, NUF2, NUP160, NUP214, OARD1, OAS1, OCIAD1, ODF2L, OFD1, OGDH, OGFOD2, OGFOD3, OGT, OPN3, ORMDL1, OS9, OSBPL3, OSBPL5, OSBPL9, OSCAR, OXA1L, OXR1, OXSR1, P4HA1, PAAF1, PABIR2, PABPC1L, PACRGL, PACSIN2, PAGR1, PAM, PAPOLG, PARP14, PARP15, PARP2, PBX3, PCGF3, PCID2, PCM1, PCNX4, PCYT2, PDCD4, PDHX, PDIK1L, PDK1, PDLIM2, PDSS1, PDZD11, PEX26, PGGHG, PHC1, PHF20L1, PHF21A, PHF6, PHF8, PHKA2, PHOSPHO1, PHYKPL, PI4KB, PICK1, PIDD1, PIGA, PIGN, PIGQ, PIK3R6, PIKFYVE, PILRB, PIP4K2C, PITPNB, PIWIL4, PKIG, PKMYT1, PKN2, PLAGL1, PLCD1, PLD1, PLEKHB2, PLEKHG4, PLEKHM1, PLEKHM2, PLTP, PML, PNKP, PNPLA6, POC1B, POFUT3, POGZ, POLK, POLM, POMT1, POP5, POU2F2, PPFIBP1, PPIE, PPIL3, PPIP5K2, PPM1M, PPOX, PPP4R1, PQBP1, PRC1, PRDM15, PRKCQ, PRKCSH, PRKD2, PRNP, PROM1, PRPF40A, PRR5, PRSS21, PSD4, PSMC3IP, PSMD4, PTBP2, PTGR2, PTGS1, PTK2B, PTOV1, PTPN2, PTPRO, PTS, PUF60, PUM1, PUM2, PUS7, PWWP2A, QSOX1, R3HDM1, RAB3IP, RAB5C, RAB5IF, RAB6A, RABGEF1, RAD1, RAD17, RAD51, RAD52, RALGAPA2, RALGDS, RAP1A, RAPGEF1, RASA4, RASA4B, RASGEF1B, RASGRP4, RASSF4, RBCK1, RBM19, RBM23, RBM27, RBM42, RBM6, RBPMS, RBSN, RC3H2, RCAN3, RCBTB2, RCC1, RECQL, RETSAT, REV3L, REX1BD, RFC4, RFESD, RFX2, RFX3, RGPD5, RGPD6, RGPD8, RGS12, RGS19, RHBDD2, RHOT1, RIF1, RIOX2, RMND1, RNF10, RNF111, RNF146, RNF213, RNF216, RNF217, RNF24, RNFT1, RNH1, RO60, RPL7L1, RPP30, RPRD2, RPUSD1, RPUSD4, RREB1, RSU1, RTEL1, RTN3, RTTN, RUNX2, RWDD1, RWDD3, RXFP1, RXRB, SAT1, SAYSD1, SCAF11, SCAI, SCARB1, SCMH1, SCML2, SCNN1D, SCRN2, SDR39U1, SEC22C, SEC31B, SECISBP2, SEH1L, SENP1, SENP7, SERPINA1, SETD6, SETD9, SFI1, SFXN2, SFXN4, SFXN5, SGO1, SH3BP1, SH3TC1, SH3YL1, SIGLEC1, SIN3B, SINHCAF, SIPA1L2, SIRT2, SIRT6, SLC11A1, SLC12A6, SLC14A1, SLC19A1, SLC24A1, SLC25A19, SLC25A3, SLC28A3, SLC35A1, SLC35A2, SLC35E2B, SLC35H1, SLC38A1, SLC39A9, SLC41A3, SLC46A3, SLC50A1, SLC52A2, SLC68A1, SLC6A6, SLC7A6, SLC9A8, SMAD5, SMARCC2, SMC2, SMCHD1, SMIM29, SMN1, SMN2, SMOX, SMPD4, SNAPC5, SNAPIN, SNX1, SNX11, SNX16, SNX20, SOCS2, SP140L, SPHK1, SPINK2, SPOP, SPRED2, SPRY1, SPTAN1, SREBF1, SRP9, SRPK2, SRSF10, SS18L1, SSH3, ST3GAL1, ST3GAL3, ST6GALNAC4, ST7, STAG1, STARD3, STAU1, STAU2, STIL, STON2, STPG1, STRADA, STRBP, STX16, STX1A, STXBP5, STYXL1, SULT1A1, SUPT20H, SUPT5H, SURF4, SYNCRIP, SYNE1, SYNE2, TADA2A, TAF11, TAF1C, TAGLN, TAMALIN, TAMM41, TANK, TAOK2, TASOR, TBC1D15, TBC1D17, TBC1D23, TBC1D25, TBC1D31, TBC1D3C, TBC1D3F, TCEAL4, TCEAL9, TCF3, TCF7L2, TDRD7, TENT2, TEPSIN, TET2, TFDP1, TFEC, TFG, TGFBR2, THBS3, THOC1, THOC5, THTPA, TIAL1, TJP2, TLK2, TLR4, TMBIM4, TMC6, TMEM11, TMEM126B, TMEM129, TMEM220, TMEM230, TMEM25, TMEM254, TMEM263, TMEM268, TMEM273, TMEM39A, TMEM44, TMEM79, TMEM91, TMPPE, TMUB2, TNIP2, TNRC6B, TOB1, TOMM6, TOR1AIP1, TP53BP1, TP53I11, TP53I3, TP53INP1, TPD52L2, TRAF3IP3, TRAPPC10, TRAPPC14, TRERF1, TRIM13, TRIM22, TRIM35, TRIM65, TRMO, TRMT1, TRMT61B, TSC1, TSC22D4, TSPOAP1, TSTD2, TTF1, TTLL3, TTN, TUT7, TWNK, TXNDC5, TXNL1, TYMP, TYSND1, TYW5, U2AF1L4, UAP1, UBA52, UBAP2L, UBE2D2, UBE2D3, UBE2J2, UBE3A, UBP1, UBXN11, UFD1, UHRF2, UIMC1, UMPS, UNKL, UPP1, URM1, USF2, USP15, USP19, USP33, USP47, USPL1, UTP4, UTY, VAMP4, VARS2, VASH2, VCAN, VEGFA, VEZT, VIPAS39, VNN2, VPS13B, VPS16, VPS54, VRK2, WARS1, WASF1, WASHC2C, WASHC4, WDR27, WDR45, WDR49, WDR6, WDR74, WDR91, WIPI2, WRAP73, WSB1, XAF1, XPO6, XPOT, XRRA1, YBEY, YDJC, YIPF1, ZBTB35, ZBTB44, ZBTB7B, ZC3H11A, ZCCHC8, ZCCHC9, ZDHHC12, ZDHHC16, ZDHHC20, ZDHHC4, ZFAND1, ZFAND4, ZFAND5, ZFX, ZFYVE27, ZKSCAN5, ZMIZ2, ZMYND8, ZNF106, ZNF138, ZNF140, ZNF142, ZNF160, ZNF185, ZNF189, ZNF195, ZNF197, ZNF200, ZNF207, ZNF211, ZNF248, ZNF256, ZNF263, ZNF266, ZNF276, ZNF331, ZNF33B, ZNF383, ZNF410, ZNF415, ZNF44, ZNF444, ZNF518A, ZNF521, ZNF529, ZNF544, ZNF559, ZNF573, ZNF584, ZNF608, ZNF618, ZNF655, ZNF692, ZNF705A, ZNF706, ZNF711, ZNF786, ZNF821, ZNF85, ZNF92, ZNG1B, ZRANB2, ZSCAN25, ZSCAN26, ZWINT

Column: supp_061432.117_Supplemental_Table_1.xlsx-C_Q157PvsWT-Unnamed_10
Caption: Supplemental Material
Genes (1198): ABCA2, ABHD14B, ABHD17A, ABHD18, ABI2, ACAD8, ACBD5, ACHE, ACIN1, ACOT11, ACSF3, ACSL1, ACTMAP, ACYP1, ADAM15, ADARB1, ADGRE1, ADGRE2, ADGRG1, ADGRG3, ADHFE1, ADM, ADSS2, AGPAT4, AGTPBP1, AHCTF1, AHDC1, AKIP1, AKR1A1, AKT1S1, ALAS1, ALAS2, ALDOC, ALKBH2, ALMS1, ALPK1, AMPD2, ANAPC11, ANAPC5, ANK1, ANKHD1, ANKMY1, ANKRD11, ANKRD12, ANKRD23, ANKRD36B, ANKRD42, ANKS6, ANKZF1, ANLN, ANO8, ANTKMT, AP1G2, AP5S1, APAF1, APH1B, API5, APIP, APLP2, APOBEC3B, APOL3, APP, ARAP1, ARFGEF1, ARFIP2, ARFRP1, ARHGEF3, ARID2, ARL5A, ARL6IP4, ARMC6, ARMC8, ARMCX4, ARVCF, ASNS, ASXL1, ATAD1, ATAT1, ATF2, ATF3, ATG16L1, ATG16L2, ATG5, ATP11C, ATP2A3, ATP2C1, ATP5F1D, ATP6V0A1, ATP6V0E2, ATP8A1, ATP8B3, ATRN, ATXN2, ATXN2L, AURKB, AZIN1, AZU1, B4GALT4, BAALC, BACE2, BAG6, BAZ1A, BAZ2B, BCKDK, BCL2L11, BCL2L12, BCL2L15, BCL7A, BCS1L, BID, BIN2, BLNK, BLOC1S5, BMF, BMP1, BOLA3, BRD1, BRD10, BRD3, BRD9, BRWD3, BTBD10, BTBD3, BTN2A1, BTN3A1, BTN3A3, BUB3, C1D, C1QTNF3, C1orf54, C21orf58, C6orf136, C6orf89, CACNA2D4, CACYBP, CALCOCO1, CALHM2, CALHM6, CALML4, CALU, CAMK2G, CAMKK2, CAMTA1, CAPN10, CAPRIN2, CARD16, CARD8, CARMIL2, CASP1, CASP10, CASP3, CASP8, CAST, CBX3, CCDC107, CCDC125, CCDC144A, CCDC17, CCDC186, CCDC57, CCDC66, CCDC88A, CCDC88B, CCM2, CCNL2, CCP110, CCS, CD164, CD1C, CD200, CD300LF, CD320, CD33, CD4, CD44, CD46, CD47, CD55, CD86, CD8A, CDADC1, CDC16, CDC7, CDCA8, CDK10, CDK13, CDK18, CDK5RAP3, CDKAL1, CEACAM1, CEACAM21, CEBPZOS, CELF2, CENPT, CEP128, CEP164, CEP170, CEP192, CEP350, CEP43, CEP57, CFAP298, CFAP410, CFAP44, CHCHD3, CHCHD4, CHD3, CHFR, CHI3L1, CHIT1, CHKB, CHRFAM7A, CHST12, CIITA, CIZ1, CLCN6, CLEC10A, CLIP1, CLK1, CLK3, CLYBL, CNNM2, CNOT4, CNOT9, CNST, COA1, COASY, COPS7A, COQ5, CPEB2, CRACR2B, CRBN, CREB1, CREBZF, CREM, CRYZ, CRYZL1, CSAD, CSPP1, CTDP1, CTNNB1, CTSB, CTSL, CTU2, CUTA, CWF19L1, CXCR3, CYB561D2, CYBC1, CYLD, CYRIB, D2HGDH, DAXX, DCAF10, DCLRE1C, DDIT3, DDT, DDX11, DDX31, DDX3X, DDX60L, DENND1B, DENND4C, DEPDC1, DEPDC5, DERL3, DFFA, DGKG, DGKZ, DHRS9, DHX16, DICER1, DIDO1, DLG1, DMAC2, DMAP1, DMD, DMTF1, DMXL1, DMXL2, DNAAF9, DNAH1, DNAJC19, DNAJC5, DNHD1, DNM1L, DNM2, DNMT3B, DOCK5, DONSON, DPEP2, DPH7, DSTYK, DTNBP1, DTX2, DUS4L, DUT, DXO, DYRK1A, DYRK2, DYRK4, DYSF, ECHDC2, EFCAB13, EFHC1, EGFL7, EHBP1, EIF1AD, EIF2AK2, EIF4A2, EIF4B, EIF5, ELF2, ELMO2, ELMOD3, ELOB, ELOC, ELP2, ELP5, ENOX2, ENTPD6, EOGT, EOLA1, EP400, EPHB6, EPM2A, ERBIN, ERG, ERMAP, ERP29, ESPL1, ESYT1, EXO1, EXOC3L1, EXOC7, EXTL2, EYA3, EZH2, F3, FAM107B, FAM110A, FAM111A, FAM114A2, FAM120B, FAM13B, FAM185A, FAM193A, FAM193B, FAM228B, FAM76B, FANCI, FANCL, FASTK, FBH1, FBXL19, FBXL5, FBXO38, FBXO44, FBXW5, FBXW7, FCAR, FCGR3A, FES, FIRRM, FKRP, FLNA, FNBP1, FOXN3, FOXP4, FPR2, FRY, FXR1, FYN, FYRD1, FZD6, GADD45A, GADD45B, GAK, GALNS, GALT, GAPVD1, GAS6, GBGT1, GCAT, GCNT1, GCOM1, GGCT, GGCX, GGT5, GIGYF2, GIT2, GLMN, GLMP, GMPPA, GNAS, GOLM2, GOLT1B, GPBP1, GPS1, GRAMD1A, GRK3, GSDMB, GSE1, GTF3C1, GTPBP10, GTPBP3, GUCY1A1, HAUS2, HAUS4, HCFC1R1, HDAC10, HDAC4, HDAC7, HDHD3, HECTD4, HELB, HEMK2, HERC6, HERPUD1, HIBCH, HIPK2, HIPK3, HLA-C, HLA-DQB1, HMGN1, HNRNPC, HNRNPD, HNRNPLL, HPGD, HPS1, HPS5, HROB, HUWE1, HYI, ICAM4, IDS, IFI27, IFT81, IFT88, IGF1R, IGF2BP2, IKZF3, IL18BP, IL18RAP, ILK, ILKAP, IMMT, IMPA1, IMPDH1, INCENP, INF2, INO80E, INPP5B, INSIG1, INTS11, INTS14, INTS6L, INVS, IPO8, IRAK4, IRF5, IRF7, ITGA2B, ITGA6, ITGAE, ITGB1BP1, ITIH4, ITM2C, ITPA, IVNS1ABP, JADE2, JAML, JMJD1C, JMJD7-PLA2G4B, KANSL3, KARS1, KAT14, KAT5, KAT6B, KBTBD3, KCNK7, KDM5A, KDM6A, KHDC4, KIAA1191, KIF18B, KIF21B, KIF23, KLC1, KLC2, KLF4, KLF6, KLHL12, KLHL6, KMT2A, KMT5C, KRCC1, KRIT1, KYNU, LAIR1, LARP4, LAT2, LCN10, LCOR, LDAF1, LETM2, LETMD1, LGALS12, LGALS9, LIAS, LIF, LIN54, LMNA, LONRF1, LONRF3, LPIN1, LRP8, LRR1, LRRC27, LRRC42, LRRC8A, LRRCC1, LSR, LST1, LUZP1, LY6G5C, LY9, LYPLAL1, LYRM1, MACF1, MACROH2A1, MAD1L1, MADD, MAP1LC3A, MAP2K7, MAP4, MAP4K3, MAP4K4, MAPK8IP3, MARCHF8, MARCKSL1, MARF1, MARK3, MAX, MBD1, MBNL2, MBNL3, MCAT, MCCC2, MCRS1, MCTP2, MDM4, MECR, MED12L, MED22, MEF2C, MEGF6, MEI1, MELK, MEMO1, METTL15, METTL17, METTL22, METTL23, METTL26, MFAP4, MFF, MGA, MGAT1, MGLL, MIA2, MIB2, MIER3, MIF4GD, MIMS1, MINDY3, MINK1, MIS12, MITD1, MKI67, MKNK1, MKNK2, MLH1, MLLT10, MMAA, MMAB, MON1A, MON2, MORF4L2, MOSPD1, MOV10, MPI, MPP1, MPPE1, MPV17, MPZL1, MR1, MRNIP, MROH1, MRPL11, MRPL30, MRPL43, MRPL55, MRPS28, MRRF, MSRB3, MSTO1, MTA1, MTF2, MTMR2, MTMR3, MTRR, MTX1, MUC1, MUTYH, MVK, MXRA7, MYB, MYCBP2, MYEF2, MYL9, MYLIP, MYO7A, MYO9A, MYO9B, MYSM1, N4BP2, NAALADL1, NABP1, NADK, NADSYN1, NAE1, NBEAL2, NCAPG, NCAPG2, NCF1, NCKAP5L, NCOA6, NCOR1, NCOR2, NCSTN, NDRG2, NDUFAF3, NDUFAF6, NECAP1, NEK1, NEK3, NEK6, NFATC1, NFE2, NFIC, NFKBIB, NFKBIZ, NFYC, NHLRC3, NIBAN3, NIN, NIPSNAP3B, NKTR, NLRC4, NLRP12, NLRP2, NLRX1, NMRK1, NNAT, NPHP3, NPRL3, NQO2, NR1H3, NR4A2, NR4A3, NRDE2, NSD2, NSDHL, NT5C2, NUDT2, NUDT7, NUF2, NUP160, NUP214, OARD1, OAS1, OCIAD1, ODF2L, OFD1, OGDH, OGFOD2, OGFOD3, OGT, OPN3, ORMDL1, OS9, OSBPL3, OSBPL5, OSBPL9, OSCAR, OXA1L, OXR1, OXSR1, P4HA1, PAAF1, PABIR2, PABPC1L, PACRGL, PACSIN2, PALS2, PAM, PAPOLG, PARP14, PARP15, PARP2, PBX3, PCGF3, PCID2, PCM1, PCNX4, PCYT2, PDCD4, PDHX, PDIK1L, PDK1, PDLIM2, PDSS1, PDZD11, PEX26, PGGHG, PHC1, PHF20L1, PHF21A, PHF6, PHF8, PHKA2, PHOSPHO1, PHYKPL, PI4KB, PICK1, PIDD1, PIGA, PIGN, PIGQ, PIKFYVE, PILRB, PIP4K2C, PITPNB, PIWIL4, PKIG, PKMYT1, PKN2, PKP4, PLAGL1, PLCD1, PLD1, PLEKHB2, PLEKHG4, PLEKHM2, PLTP, PML, PNKP, PNP, PNPLA6, POC1B, POFUT3, POGZ, POLK, POLM, POMT1, POP5, POU2F2, PPFIBP1, PPIE, PPIP5K2, PPM1M, PPOX, PPP4R1, PQBP1, PRC1, PRDM15, PRKCQ, PRKCSH, PRKD2, PRNP, PROM1, PRPF40A, PRR5, PRR5L, PRSS21, PRXL2A, PSD4, PSMC3IP, PSMD4, PTBP2, PTGR2, PTGS1, PTK2B, PTOV1, PTPN2, PTPRO, PTS, PUF60, PUM1, PUM2, PUS7, PWWP2A, QSOX1, R3HDM1, RAB3IP, RAB5C, RAB5IF, RAB6A, RABGEF1, RAD1, RAD17, RAD51, RAD52, RALGAPA2, RALGDS, RAP1A, RAPGEF1, RASA4, RASA4B, RASGEF1B, RASGRP4, RASSF4, RBCK1, RBM19, RBM23, RBM27, RBM42, RBM6, RBPMS, RBSN, RC3H2, RCAN3, RCBTB2, RCC1, RECQL, RETSAT, REV3L, REX1BD, REXO5, RFC4, RFESD, RFX2, RFX3, RGPD5, RGPD8, RGS12, RGS19, RHBDD2, RHOT1, RICTOR, RIF1, RIOX2, RMND1, RNF10, RNF111, RNF146, RNF213, RNF216, RNF217, RNF24, RNFT1, RNH1, RO60, RPL17-C18orf32, RPL7L1, RPP30, RPRD2, RPUSD1, RPUSD4, RREB1, RSU1, RTN3, RTTN, RUNX2, RWDD1, RWDD3, RXFP1, RXRB, SAT1, SAYSD1, SCAF11, SCAI, SCARB1, SCMH1, SCML2, SCNN1D, SCRN2, SDR39U1, SEC22C, SEC31B, SECISBP2, SEH1L, SELENOO, SENP1, SENP7, SEPTIN2, SERPINA1, SETD6, SETD9, SFI1, SFXN2, SFXN4, SFXN5, SGO1, SH3BP1, SH3TC1, SH3YL1, SIGLEC1, SIK3, SIKE1, SIN3B, SINHCAF, SIPA1L2, SIRT2, SIRT6, SLC11A1, SLC12A6, SLC14A1, SLC19A1, SLC24A1, SLC25A19, SLC25A3, SLC28A3, SLC35A1, SLC35A2, SLC35E2B, SLC35H1, SLC38A1, SLC39A9, SLC41A3, SLC46A3, SLC50A1, SLC52A2, SLC68A1, SLC6A6, SLC7A6, SLC9A8, SMAD5, SMARCC2, SMC2, SMCHD1, SMIM29, SMN1, SMN2, SMOX, SMPD4, SNAPC5, SNAPIN, SNX1, SNX11, SNX16, SNX20, SOCS2, SP140L, SPATS2L, SPHK1, SPINK2, SPOP, SPRED2, SPRY1, SPTAN1, SREBF1, SRP9, SRPK2, SRSF10, SS18L1, SSH3, ST3GAL1, ST3GAL3, ST6GALNAC4, ST7, STAG1, STARD3, STAU1, STAU2, STIL, STON2, STPG1, STRBP, STX16, STX1A, STXBP5, STYXL1, SULT1A1, SUPT20H, SUPT5H, SURF4, SYNCRIP, SYNE1, SYNE2, TAF11, TAF1C, TAFAZZIN, TAGLN, TAMALIN, TAMM41, TANK, TAOK2, TASOR, TBC1D15, TBC1D17, TBC1D23, TBC1D25, TBC1D31, TBCK, TCEAL4, TCEAL9, TCF3, TCF7L2, TDRD7, TENT2, TEPSIN, TET2, TFDP1, TFEC, TFG, TGFBR2, THBS3, THOC1, THOC5, TIAL1, TJP2, TLK2, TLR4, TMBIM4, TMC6, TMEM11, TMEM126B, TMEM129, TMEM220, TMEM230, TMEM25, TMEM263, TMEM268, TMEM273, TMEM39A, TMEM44, TMEM79, TMPPE, TMUB2, TNIP2, TNRC18, TNRC6B, TOB1, TOMM6, TOR1AIP1, TP53BP1, TP53I11, TP53I3, TP53INP1, TPD52L2, TRAF3IP3, TRAPPC10, TRAPPC14, TRERF1, TRIM13, TRIM22, TRIM35, TRIM65, TRMO, TRMT1, TRMT61B, TSC1, TSC22D4, TSPOAP1, TSTD1, TSTD2, TTF1, TTLL3, TTN, TUT7, TWNK, TXNL1, TYMP, TYSND1, TYW5, U2AF1L4, UAP1, UBA52, UBAP2L, UBE2D2, UBE2D3, UBE2J2, UBE3A, UBP1, UBXN11, UFD1, UHRF2, UIMC1, UMPS, UNKL, UPP1, URM1, USF2, USP15, USP19, USP33, USP47, USPL1, UTP4, UTY, VAMP4, VARS2, VASH2, VCAN, VEGFA, VEZT, VIPAS39, VNN2, VPS13B, VPS16, VPS54, VRK2, WARS1, WASF1, WASHC2C, WASHC4, WDR27, WDR45, WDR49, WDR6, WDR74, WDR91, WIPI2, WRAP73, WSB1, XAF1, XPO6, XPOT, XRRA1, YBEY, YDJC, YIPF1, ZBTB35, ZBTB44, ZBTB7B, ZC3H11A, ZCCHC8, ZCCHC9, ZDHHC12, ZDHHC16, ZDHHC20, ZDHHC4, ZFAND1, ZFAND4, ZFAND5, ZFX, ZFYVE27, ZKSCAN5, ZMIZ2, ZMYND8, ZNF106, ZNF138, ZNF140, ZNF142, ZNF160, ZNF185, ZNF189, ZNF195, ZNF197, ZNF200, ZNF207, ZNF211, ZNF248, ZNF256, ZNF263, ZNF266, ZNF276, ZNF331, ZNF33B, ZNF383, ZNF410, ZNF415, ZNF44, ZNF444, ZNF518A, ZNF521, ZNF529, ZNF544, ZNF559, ZNF573, ZNF608, ZNF618, ZNF655, ZNF692, ZNF705A, ZNF706, ZNF711, ZNF786, ZNF821, ZNF85, ZNF92, ZNG1B, ZRANB2, ZSCAN25, ZSCAN26, ZWINT
